Gene lists read by software from the paper's tables and supplementary files (Rummagene). Names were converted to human gene symbols, whatever the organism studied; row order is not kept.

Genes (6): PRKACA, CDK2, PRKCA, MAPK1, MARK2, MARK1
Column: Table_1.xlsx-Table_1-GeneName

Genes (23): ROS1, MAP3K1, TRPM7, MAPK9, MAPK11, GSK3B, FGFR2, GRK7, MAPK1, VRK2, CLK2, UHMK1, SRPK3, JAK2, CAMK2G, PAK4, TP53RK, MAPKAPK5, TRPM6, MAP3K10, PRKD1, STK11, SMG1
Column: Table_2.XLSX-Table_2-Predicted_Kinases

Paper: PMC12343504
